Paper: PMC6356889
Gene lists read by software from the paper's tables and supplementary files (Rummagene). Names were converted to human gene symbols, whatever the organism studied; row order is not kept.

Column: cells-08-00002.nxml--Interacting_Protein
Caption: many proteins that interact with ATG16 have been identified so far in different screens (**Table 1**)  ATG16 interacting proteins, the binding regions, and the functions of this interactionsATG5FIP200WIPI2bTMEM166Rab33BClathrinAnnexin A2Connexin 43TMEM59NOD1NOD2T3JAMDEDD2UbiquitinPCM1Rab33ATRIM20PSMD1PSMD2
Genes (12): MEFV, RB1CC1, NOD2, PSMD1, EVA1A, ATG5, PSMD2, TMEM59, NOD1, PCM1, TRAF3IP3, DEDD2
